Paper: PMC8578027 (part 4 of 4)
Gene lists read by software from the paper's tables and supplementary files (Rummagene). Names were converted to human gene symbols, whatever the organism studied; row order is not kept.

Column: mmc15.xlsx-phosphoproteome_result_of_NSP3--phosphoproteome_result_of_NSP3-overexpression
Caption: Supplementary Table S5
Genes (1689): AATF, ABCC1, ABCF1, ABI1, ABI2, ABL2, ABRAXAS1, ABRAXAS2, ACACA, ACBD5, ACD, ACE, ACIN1, ADAM9, ADD1, ADD2, ADD3, ADNP, ADSL, AEBP2, AFAP1, AFDN, AFF1, AFF4, AGFG1, AGGF1, AHCTF1, AHNAK, AKAP1, AKAP11, AKAP12, AKAP13, AKAP17A, AKAP8, AKAP8L, AKIRIN2, AKT1, AKT1S1, ALKBH5, ALPK2, ALS2, AMOT, AMPD2, ANAPC1, ANAPC4, ANKLE2, ANKRD11, ANKRD13D, ANKRD17, ANKRD26, ANKRD54, ANKS1A, ANLN, ANP32B, AP2A1, AP3B1, APC, APIP, APTX, ARAF, ARFGEF1, ARFGEF2, ARGLU1, ARHGAP12, ARHGAP17, ARHGAP19, ARHGAP21, ARHGAP32, ARHGAP35, ARHGEF10, ARHGEF11, ARHGEF12, ARHGEF2, ARHGEF6, ARID1A, ARID3A, ARID3B, ARID4A, ARID4B, ARK2N, ARL6IP4, ARRB1, ASAP1, ASF1A, ASH2L, ASMTL, ASXL3, ATAD2B, ATAD5, ATAT1, ATF2, ATF7, ATF7IP, ATG16L1, ATG9A, ATP11C, ATP2A2, ATP2B1, ATP5F1B, ATP7B, ATP8A1, ATRX, ATXN1L, ATXN2, ATXN2L, ATXN7L3B, AXIN1, BABAM1, BACC1, BAG3, BAG4, BAIAP2, BAIAP2L1, BARD1, BAZ1A, BAZ1B, BAZ2A, BBLN, BCCIP, BCL2L13, BCL7B, BCL7C, BCL9L, BCLAF1, BCLAF3, BCOR, BIN1, BIRC6, BLOC1S3, BLOC1S5, BLTP3A, BMP2K, BMS1, BOD1L1, BOP1, BPTF, BRAF, BRAP, BRCA1, BRD1, BRD2, BRD3, BRD4, BRD7, BRD8, BRME1, BRMS1L, BRPF1, BRPF3, BRSK2, BRWD1, BRWD3, BUB1, BUD13, BZW2, C11orf96, C12orf43, C17orf75, C1orf226, C1orf35, C1orf52, C2CD2L, C2CD5, C9orf78, CAAP1, CABIN1, CACTIN, CADM1, CADPS2, CALD1, CAMK2D, CAMSAP2, CANX, CAP1, CAP2, CARHSP1, CARMIL1, CASC3, CASKIN2, CASP7, CASZ1, CBARP, CBLB, CBX3, CBX5, CBX8, CCAR2, CCDC102A, CCDC137, CCDC186, CCDC25, CCDC43, CCDC61, CCDC8, CCDC82, CCDC86, CCDC9, CCDC93, CCDC97, CCNK, CCNL1, CCNY, CCNYL1, CCP110, CD2AP, CD2BP2, CDC23, CDC26, CDC42EP1, CDC42EP4, CDC45, CDC5L, CDCA3, CDCA7L, CDH17, CDK1, CDK11B, CDK12, CDK13, CDK16, CDK2, CDK7, CDS2, CDV3, CDYL, CEBPZ, CENPC, CENPF, CENPT, CENPU, CEP131, CEP162, CEP170, CEP170B, CEP350, CEP43, CEP55, CEP95, CERS2, CERS4, CERS5, CERS6, CERT1, CFAP251, CFDP1, CFL1, CFL2, CGN, CHAF1A, CHAF1B, CHAMP1, CHD1, CHD2, CHD3, CHD4, CHD7, CHD8, CHD9, CHERP, CHMP2B, CHP2, CHRAC1, CHTF18, CHTOP, CIBAR1, CIC, CIRBP, CIRSR, CIZ1, CKAP2, CKAP4, CLASP1, CLASP2, CLCC1, CLGN, CLINT1, CLIP1, CLK1, CLK4, CLNS1A, CLSPN, CLUH, CMTR1, CNNM4, CNOT12, CNOT2, CNOT3, CNTNAP2, COBL, COBLL1, COPA, CPD, CPSF2, CPSF4, CPSF7, CRAMP1, CRBN, CREB1, CREB5, CREBBP, CRTC2, CRTC3, CRYBG3, CSNK1E, CSTF3, CTAGE1, CTDP1, CTNNA1, CTNND1, CTPS1, CTPS2, CTR9, CTTN, CTU2, CWC22, CWC25, CXXC1, CXorf38, DAB2IP, DACH1, DAXX, DBN1, DBNL, DCAF5, DCAF6, DCLK1, DCP1A, DCP2, DCUN1D5, DDA1, DDB2, DDHD1, DDX10, DDX20, DDX21, DDX23, DDX24, DDX27, DDX41, DDX42, DDX46, DDX47, DDX51, DDX54, DDX55, DEK, DENND4A, DENND4B, DENND4C, DENR, DFFA, DGCR8, DHCR7, DHX16, DHX34, DHX57, DHX8, DIDO1, DKC1, DLG2, DMAP1, DMXL1, DNAJC1, DNAJC17, DNAJC2, DNAJC5, DNM1, DNM3, DNMT1, DNMT3A, DNMT3B, DNPH1, DNTTIP2, DOCK11, DOCK7, DOT1L, DPF2, DPYSL2, DPYSL5, DSG2, DSP, DSTN, DTD1, DTL, DUS3L, DUSP6, DUT, DYNC1I2, DYNC1LI1, DYNC1LI2, DYRK1A, E2F8, EAF1, EAPP, EBF3, EDC3, EEF1AKMT1, EEF1B2, EEF1D, EEF2, EEF2K, EEPD1, EFTUD2, EHBP1, EI24, EIF2AK1, EIF2B1, EIF2B5, EIF2S2, EIF3B, EIF3C, EIF3E, EIF3F, EIF3G, EIF4A3, EIF4B, EIF4EBP1, EIF4ENIF1, EIF5, EIF5B, ELAC2, ELAVL2, ELF2, ELL, ELL2, ELOA, EMD, EME1, EML1, EML3, EML4, ENAH, ENSA, ENTR1, EP400, EPB41, EPB41L2, EPB41L3, EPN2, EPRS1, EPS15L1, EPS8, ERBIN, ERC1, ERCC5, ERCC6, ERCC6L, ESF1, ESS2, ESYT2, EVI5, EXO1, EXOC1, EXOSC9, EYA1, EYA4, EZH2, F11R, FAM117B, FAM133B, FAM169A, FAM171A1, FAM171A2, FAM174C, FAM177A1, FAM193A, FAM219A, FAM234A, FAM234B, FAM53B, FAM53C, FANCD2, FANCE, FBRS, FBXL20, FBXO42, FCHO2, FERMT1, FGD1, FIP1L1, FKBP15, FKBP5, FLCN, FN3K, FNBP1, FNBP4, FNDC3A, FNIP1, FOXC1, FOXJ3, FOXK1, FOXK2, FOXO3, FRMD8, FSD1, FTH1, FTSJ3, FUNDC2, FXR2, FYN, G3BP1, G3BP2, GAPDH, GAPVD1, GATAD2A, GATAD2B, GBF1, GCFC2, GDI2, GEMIN8, GIGYF1, GIGYF2, GINS2, GIT1, GIT2, GJA1, GKAP1, GLCCI1, GLE1, GLI4, GMIP, GMPS, GNAS, GNL1, GNL2, GOLGA3, GOLGA4, GOLPH3, GORASP1, GORASP2, GPALPP1, GPATCH1, GPATCH2, GPATCH2L, GPATCH4, GPATCH8, GPHN, GPKOW, GPN1, GPS1, GRIA1, GRIPAP1, GRK6, GSC, GSE1, GSK3A, GTF2F1, GTF3C1, GTF3C2, GTF3C3, GTF3C4, GTF3C6, GTPBP1, GTPBP4, GTSE1, GYS1, H1-10, H1-2, H1-3, H1-4, H2AX, HAPSTR1, HCFC1, HDAC1, HDAC2, HDAC5, HDGF, HDGFL2, HDGFL3, HDLBP, HEATR6, HECA, HELB, HELZ, HERC2, HEXIM1, HEXIM2, HEY1, HIC2, HIRA, HIRIP3, HIVEP1, HJURP, HLCS, HLTF, HMGA1, HMGA2, HMGN1, HMGN3, HMGXB4, HNRNPA1, HNRNPA2B1, HNRNPC, HNRNPD, HNRNPH1, HNRNPK, HNRNPM, HNRNPU, HNRNPUL2, HP1BP3, HPR, HSF1, HSP90AA1, HSP90AB1, HSPA1A, HSPB1, HSPH1, HTATSF1, HTT, HUWE1, IBTK, ICE1, IFT38, IFT81, IGF2BP1, IGF2BP2, IGF2BP3, IGF2R, IKBKB, IL10RB, ILF3, IMPDH2, INCENP, INF2, ING4, ING5, INO80, INPP5J, INTS1, INTS12, INTS13, INTS3, IPO8, IQSEC1, IRF2BP1, IRF2BP2, IRF2BPL, IRF3, IRS1, IRS4, ISL2, ITFG2, ITPRID2, ITSN2, IVNS1ABP, IWS1, JADE1, JADE3, JCAD, JPH1, JPT1, JRKL, JUN, JUNB, JUND, KANSL2, KANSL3, KAT7, KAT8, KATNA1, KCTD12, KCTD15, KDM1A, KDM2B, KDM3A, KDM3B, KDM6A, KHDRBS1, KHSRP, KIAA0930, KIAA1143, KIAA1671, KIDINS220, KIF13B, KIF15, KIF1A, KIF1B, KIF21A, KIF22, KIF3A, KIF4A, KIF7, KLC2, KLC4, KLF12, KLHDC4, KMT2A, KMT2B, KMT2C, KPNA2, KPNA3, KRI1, KRIT1, KRR1, KSR1, KTN1, L3MBTL2, LARP1, LARP1B, LARP4, LARP4B, LARP6, LARP7, LATS1, LBR, LCOR, LEMD2, LEMD3, LEO1, LGALSL, LIG1, LIG3, LIMA1, LIMD1, LIN37, LIN54, LMBRD1, LMNA, LMNB1, LMNB2, LMOD1, LMTK2, LPIN3, LRBA, LRFN1, LRIG3, LRP2, LRRC47, LRRFIP1, LRWD1, LSM11, LSM14A, LSM14B, LSR, LUC7L2, LUC7L3, LYN, LYSMD1, MACF1, MACROH2A1, MAF1, MAGED2, MAGI3, MAK16, MAP1A, MAP1B, MAP1S, MAP2K2, MAP3K20, MAP3K21, MAP3K3, MAP3K4, MAP3K5, MAP3K7, MAP4, MAP4K4, MAP4K5, MAP7D1, MAPK1, MAPK14, MAPK1IP1L, MAPK3, MAPK6, MAPK7, MAPRE2, MAPT, MARCHF7, MARCKS, MARCKSL1, MARK3, MARVELD2, MAST2, MAST3, MATR3, MAX, MCF2L, MCM10, MCM2, MCM3, MCM3AP, MCM4, MCM8, MCRIP1, MCRS1, MDC1, MDN1, MECP2, MED1, MED12, MED24, MED26, MEPCE, METAP2, METTL6, MFAP1, MGA, MGME1, MICAL3, MICALL1, MIDEAS, MIEF1, MIER1, MIER2, MIER3, MINDY1, MIS18BP1, MKI67, MLF2, MLLT10, MLLT3, MLLT6, MNX1, MOCOS, MON1B, MON2, MORC2, MPHOSPH10, MPHOSPH8, MPRIP, MRE11, MRGBP, MRTFA, MSANTD4, MSH6, MSI1, MSL3, MSN, MTA1, MTA2, MTCL1, MTDH, MTFR1, MTFR1L, MTMR9, MTOR, MTRES1, MTX3, MYBBP1A, MYC, MYCBP2, MYH10, MYH14, MYH9, MYL9, MYO18A, MYO9B, MZT2B, NAA10, NAA15, NAA38, NAB2, NACA, NADK, NAF1, NAP1L4, NASP, NAV1, NBAS, NBN, NCAPD2, NCAPD3, NCAPG, NCAPH, NCAPH2, NCBP3, NCK2, NCOA2, NCOA3, NCOA5, NCOA6, NCOA7, NCOR1, NCOR2, NCR3LG1, NDC1, NDE1, NDRG1, NDRG2, NDRG3, NECTIN1, NEDD1, NEDD4L, NEFL, NEFM, NELFB, NELFE, NEMF, NEXN, NFATC2IP, NFIC, NFRKB, NFXL1, NFYA, NGDN, NHERF1, NHSL3, NIBAN2, NIFK, NIPBL, NKAP, NKTR, NMD3, NME1, NMT1, NMT2, NOC2L, NOL10, NOL4, NOL8, NOLC1, NOM1, NONO, NOP14, NOP2, NOP56, NOP58, NOS1AP, NOTCH2, NOTCH4, NPM1, NPM3, NRBP1, NSD1, NSD2, NSMCE3, NSMCE4A, NSRP1, NSUN2, NUCKS1, NUCLEOLIN, NUDC, NUFIP2, NUMA1, NUP133, NUP153, NUP155, NUP214, NUP35, NUP88, NUP98, OBI1, OPTN, OSBP, OSBPL11, OSBPL3, OSBPL6, OSBPL8, OSTM1, OTUD4, OTUD7B, PA2G4, PABIR1, PABIR2, PABPN1, PACC1, PACS1, PACS2, PACSIN2, PAF1, PAGR1, PAICS, PAK1, PAK2, PAK4, PALM, PALM2AKAP2, PANK2, PAPOLA, PARD3, PARG, PARN, PARVA, PATJ, PATL1, PAX3, PAXBP1, PAXX, PBDC1, PBK, PBRM1, PBX2, PCBP1, PCBP2, PCDH18, PCDH7, PCF11, PCGF1, PCIF1, PCM1, PCNP, PCYT1A, PDAP1, PDCD4, PDCD5, PDHA1, PDIA6, PDLIM4, PDS5B, PDXDC1, PEA15, PELP1, PEX19, PFDN4, PFKFB3, PGBD1, PGRMC1, PGRMC2, PHACTR4, PHAX, PHC1, PHC2, PHC3, PHF10, PHF12, PHF14, PHF2, PHF21A, PHF3, PHF6, PHF8, PHIP, PHLDB1, PHRF1, PI4K2A, PI4KB, PIAS1, PIAS2, PIAS3, PITX1, PJA1, PJA2, PKM, PKN1, PKP2, PKP4, PLA2G4A, PLCB3, PLEC, PLEKHA5, PLEKHA7, PLEKHF1, PLEKHG3, PML, PNISR, PNKP, PNN, PNPLA2, POGZ, POLA2, POLD3, POLR1E, POLR1F, POLR1G, POLR2A, POLR3C, POLR3E, POLR3G, POM121, POM121C, PPA2, PPAN, PPFIA1, PPFIBP1, PPHLN1, PPIG, PPIP5K2, PPP1R11, PPP1R12A, PPP1R14A, PPP1R2, PPP1R35, PPP1R3D, PPP1R7, PPP1R9A, PPP2R5A, PPP2R5E, PPP4R3A, PPP6R1, PRCC, PRDM2, PRKAA1, PRKAG2, PRKAR1B, PRKAR2A, PRKAR2B, PRKCD, PRKCQ, PRKD1, PRKD2, PRKD3, PRKDC, PRKRA, PRP4K, PRPF3, PRPF31, PRPF38A, PRPF38B, PRPF40A, PRR12, PRRC2A, PRRC2C, PRUNE1, PSD3, PSEN1, PSEN2, PSIP1, PSMD1, PSMD2, PSMD3, PSRC1, PTGES3, PTMA, PTMS, PTPN12, PTPN13, PTPN14, PTPN2, PTPN3, PUM2, PURB, PUS1, PVR, PWP1, PWWP2A, PYGL, QSER1, RAB11FIP1, RABEP1, RABGEF1, RABL6, RACGAP1, RAD18, RAD51AP1, RAD54L2, RADIL, RAI1, RALBP1, RALGAPA1, RALGAPA2, RALGAPB, RALGPS2, RALY, RANBP1, RANBP10, RANBP2, RANBP3, RANGAP1, RAP1GAP2, RAPH1, RASAL2, RB1, RB1CC1, RBBP6, RBL1, RBL2, RBM10, RBM12B, RBM15, RBM15B, RBM17, RBM19, RBM20, RBM25, RBM26, RBM33, RBM34, RBM39, RBM5, RBM6, RBM7, RBM8A, RBMX, RBMX2, RBPJ, RBSN, RCC2, RCHY1, RCOR1, RCOR3, RECQL4, REEP1, REEP3, REEP4, RELCH, REPS1, RER1, RERE, RESF1, REST, RETREG2, RETREG3, RFC1, RGS12, RIC8A, RICTOR, RIF1, RIMS4, RING1, RIOK1, RIOK2, RIPK2, RLF, RMDN3, RNF113A, RNF139, RNF146, RNF168, RNF20, RNF4, RNH1, RNPEP, RNPS1, ROCK1, ROCK2, RPAP3, RPL28, RPL30, RPLP0, RPLP2, RPRD1B, RPRD2, RPS17, RPS27, RPS3A, RPS6, RPS6KA3, RPS6KB1, RPS6KC1, RPTOR, RRAGC, RRAS2, RRBP1, RREB1, RRM2, RRN3, RRP12, RRP15, RRP1B, RRP36, RRP8, RRP9, RSF1, RSL1D1, RSRC1, RSRC2, RTKN, RTN4, RUNDC1, RUNX1T1, RYBP, S1PR5, SAAL1, SACK1D, SACS, SAFB, SALL1, SALL2, SAMD4B, SAP30, SAP30BP, SART1, SART3, SCAF1, SCAF11, SCAF4, SCAF8, SCARF2, SCML1, SCML2, SCRIB, SDE2, SEC16A, SEC22B, SEC31A, SEC61B, SEC62, SENP3, SENP6, SENP7, SEPTIN9, SERBP1, SERINC1, SETD1A, SETD2, SETX, SF1, SF3A1, SF3A3, SF3B1, SF3B2, SFMBT1, SFSWAP, SGK3, SGO1, SGTA, SH3PXD2A, SIK3, SIMC1, SIN3A, SIPA1, SIPA1L1, SIRT1, SIX4, SKA3, SKIC2, SLBP, SLC16A1, SLC16A10, SLC20A1, SLC20A2, SLC23A2, SLC26A6, SLC38A1, SLC38A12, SLC44A1, SLC46A1, SLC4A1AP, SLC4A4, SLC4A7, SLC6A15, SLC7A11, SLC9A1, SLF2, SLIRP, SLK, SLTM, SLU7, SMAD5, SMARCA1, SMARCA2, SMARCA4, SMARCA5, SMARCAD1, SMARCC1, SMARCC2, SMC1A, SMC3, SMC4, SMC5, SMCR8, SMG1, SMG9, SMIM1, SMIM13, SMN1, SMTN, SNAPC1, SNAPC5, SNIP1, SNRNP200, SNRNP27, SNRNP70, SNW1, SNX1, SNX11, SNX17, SNX2, SNX29, SON, SORT1, SOX4, SP1, SP4, SP9, SPAG5, SPAG9, SPATA18, SPATC1L, SPDL1, SPECC1L, SPEN, SPICE1, SPINDOC, SPIRE1, SPIRE2, SPTAN1, SPTBN1, SQSTM1, SRCAP, SRFBP1, SRGAP1, SRP72, SRPK1, SRPK2, SRPRA, SRRM1, SRRM2, SRRT, SRSF1, SRSF10, SRSF11, SRSF12, SRSF2, SRSF3, SRSF4, SRSF5, SRSF6, SRSF7, SRSF8, SRSF9, SSB, SSBP2, SSBP3, SSR3, SSRP1, SSX2IP, ST13, STAG2, STARD3NL, STEAP3, STIM1, STIP1, STK10, STK11IP, STK26, STMN1, STRAP, STRN3, STT3B, STUB1, STX12, STXBP4, STXBP5, SUB1, SUDS3, SUMO1, SUPT5H, SUPT6H, SURF2, SUV39H2, SUZ12, SYAP1, SYDE1, SYMPK, SYN3, SYNE2, SYNRG, SYTL4, TAF1, TAF11, TAF12, TAF1D, TAF2, TAF3, TAF6, TAGLN2, TANC1, TANC2, TAOK1, TAOK3, TARBP2, TASOR, TASOR2, TBC1D10A, TBC1D10B, TBC1D22B, TBC1D23, TBC1D25, TBC1D4, TBC1D5, TBC1D9B, TBX2, TCEA1, TCF20, TCOF1, TERF1, TERF2, TERF2IP, TEX2, TFDP1, TGIF1, TGIF2, TGS1, THAP12, THOC1, THOC2, THOC5, THRAP3, THUMPD1, TICRR, TIMELESS, TJAP1, TJP1, TJP2, TK1, TLE3, TLE4, TLK2, TMCC1, TMEM209, TMEM237, TMEM45A, TMF1, TMOD3, TMPO, TMX1, TNIK, TNIP1, TNRC18, TOE1, TOMM22, TOMM70, TOP2A, TOP2B, TOPORS, TOR1AIP1, TOX4, TP53BP1, TP53BP2, TPD52L2, TPGS2, TPI1, TPPP, TPR, TRA2A, TRA2B, TRAF2, TRAPPC14, TRIM24, TRIM28, TRIM33, TRIM56, TRIO, TRIP12, TRMT10A, TRPS1, TSC2, TSC22D3, TSHZ2, TSHZ3, TSLIG2, TSPYL2, TSR3, TTBK2, TTC28, TTC7B, TTF1, TTF2, TUBA1B, TUT4, TUT7, TVP23B, U2AF2, U2SURP, UBAP2L, UBE2E3, UBE2J1, UBE2O, UBE2Z, UBE3A, UBE4B, UBL7, UBN1, UBR4, UBTF, UBXN2B, UBXN7, UCK2, UIMC1, ULK1, UNC45A, UNC93B1, UNCX, UNG, UNK, UPF1, UPF3B, USO1, USP15, USP20, USP24, USP34, USP36, USP4, USP42, USP47, USP48, USP7, USP8, USP9X, UTF1, UTP14A, UTP18, UTP3, UVSSA, VAMP4, VAPB, VCPIP1, VGLL4, VIM, VIRMA, VPS13D, VPS35, VPS4A, VPS50, VPS51, VRK3, WAPL, WASHC2C, WBP11, WBP4, WDHD1, WDR43, WDR44, WDR55, WDR70, WDR75, WIZ, WNK1, WNK2, WRAP53, WRN, WRNIP1, WTAP, WWC1, WWC2, WWP2, XPC, XPO4, XPO6, XPR1, XRCC1, XRCC4, XRN2, YAP1, YBX1, YBX3, YEATS2, YJU2, YJU2B, YPEL5, YRDC, YTHDC1, YTHDC2, YTHDF2, YY1, ZBTB1, ZBTB10, ZBTB14, ZBTB21, ZBTB40, ZC3H11A, ZC3H13, ZC3H14, ZC3H18, ZC3H4, ZC3H8, ZC3HAV1, ZC3HC1, ZCRB1, ZDBF2, ZDHHC20, ZEB1, ZEB2, ZFAND5, ZFC3H1, ZFP36L2, ZFYVE19, ZHX1, ZIC5, ZKSCAN8, ZMYM3, ZMYM4, ZMYND11, ZMYND8, ZNF106, ZNF184, ZNF280C, ZNF316, ZNF318, ZNF326, ZNF41, ZNF446, ZNF503, ZNF507, ZNF592, ZNF609, ZNF622, ZNF629, ZNF638, ZNF644, ZNF687, ZNF703, ZNF704, ZNF768, ZRANB2, ZYX, ZZEF1, ZZZ3

Column: mmc15.xlsx-CoV2-NSP3_KSEA-Table_S5_Enriched_kinase_in_CoV2-NSP3_OE
Caption: Supplementary Table S5
Genes (15): CDK2, CDK4, CSNK1A1, DYRK1A, DYRK2, GRK2, GSK3B, JAK2, MAP2K1, MAP2K2, PLK1, PRKACA, PRKDC, RPS6KB1, TBK1

Column: mmc15.xlsx-CoV1-NSP3_KSEA-Table_S5_Enriched_kinase_in_CoV2-NSP3_OE
Caption: Supplementary Table S5
Genes (12): ATR, CDK3, CDK4, CDK5, CDK6, CDK9, DYRK2, PRKACA, PRKCD, PRKDC, TBK1, UHMK1

Column: mmc15.xlsx-Kinase-drug-Table_S5_Drugs_Tageting_to_Enriched_Kinases
Caption: Supplementary Table S5
Genes (17): CDK2, CDK4, CDK6, CHUK, CSNK1A1, CSNK2A2, DYRK1A, GSK3B, IKBKB, JAK2, MAP2K1, MAP2K2, PLK1, PRKACA, PRKCD, PRKDC, TBK1

Column: mmc15.xlsx-Kinase-phosphosite-Table_S5_Mapped_Kinase-Substrate_relationship
Caption: Supplementary Table S5
Genes (127): AKT1, ATM, ATR, AURKA, AURKB, CAMK2A, CAMK2B, CAMK2G, CAMK4, CDC42BPA, CDC7, CDK1, CDK12, CDK19, CDK2, CDK3, CDK4, CDK5, CDK6, CDK7, CDK9, CHEK1, CHEK2, CHUK, CIT, CSNK1A1, CSNK2A1, CSNK2A2, DAPK1, DAPK2, DAPK3, DYRK1A, DYRK1B, DYRK2, DYRK3, EEF2K, ERBB2, GRK2, GRK5, GRK6, GSK3A, GSK3B, GTF2F1, HIPK1, HIPK2, IKBKB, JAK2, LATS1, LATS2, LIMK1, LIMK2, MAP2K1, MAP2K2, MAP2K3, MAP2K4, MAP2K6, MAP3K5, MAP3K6, MAPK1, MAPK11, MAPK12, MAPK13, MAPK14, MAPK15, MAPK3, MAPK6, MAPK8, MAPK9, MAPKAPK2, MARK2, MARK3, MASTL, MELK, MOS, MTOR, MYLK, NEK2, NLK, NRK, NUAK1, NUAK2, PAK1, PAK2, PASK, PBK, PDK1, PDK2, PDK3, PDK4, PDPK1, PIM1, PKMYT1, PLK1, PLK2, PLK3, PRKAA1, PRKACA, PRKCA, PRKCB, PRKCD, PRKCE, PRKCG, PRKCH, PRKCI, PRKCQ, PRKD1, PRKD2, PRKDC, PRKG1, RET, ROCK1, ROCK2, RPS6KA1, RPS6KA3, RPS6KB1, RPS6KB2, SGK1, SRPK1, STK38, STK39, TBK1, TESK2, UHMK1, ULK1, VRK1, WEE1, WEE2

Column: mmc15.xlsx-Kinase-phosphosite-Unnamed_1
Caption: Supplementary Table S5
Genes (245): ABCF1, ABI1, ACACA, ADD2, AHNAK, AKAP12, AKIRIN2, AKT1, AKT1S1, ANAPC1, ANAPC4, ANKRD17, ANP32B, ARHGEF2, ARHGEF6, ARRB1, ATF2, ATF7, ATP2B1, AXIN1, BABAM1, BAG3, BAZ1B, BRCA1, BUB1, CALD1, CANX, CARHSP1, CBX3, CBX5, CDK1, CDK11B, CDK13, CDK2, CDK7, CEP131, CEP55, CERS4, CERS5, CERS6, CFL1, CFL2, CIC, CLIP1, CLSPN, CREB1, CTNNA1, CTPS1, CTPS2, CTR9, CTTN, DAXX, DCP1A, DDX24, DEK, DNAJC5, DNM1, DNMT1, DSTN, DYRK1A, EEF1D, EEF2, EEF2K, EIF2S2, EIF4B, EIF4EBP1, EIF5, ENSA, EXOSC9, F11R, FANCD2, FOXK2, FYN, G3BP1, GIGYF2, GINS2, GIT2, GJA1, GORASP2, GPS1, GRK6, GSK3A, GTF2F1, GYS1, HDAC1, HDAC2, HMGA1, HMGA2, HMGN1, HNRNPA1, HNRNPC, HNRNPD, HNRNPH1, HNRNPK, HNRNPU, HSF1, HSP90AA1, HSP90AB1, HSPB1, HTT, IGF2R, IKBKB, IRF3, JUN, KAT7, KCTD12, KDM1A, KIF13B, KIF22, KLC2, LARP1, LARP6, LATS1, LBR, LIG1, LIMA1, LMNA, LMNB1, LMNB2, MAF1, MAP4, MAPK1, MAPK14, MAPK3, MAPT, MARCKS, MAX, MCM2, MCM3, MCM4, MDC1, MECP2, MED1, MFAP1, MKI67, MTOR, MYH10, MYH9, MYL9, NCAPG, NCOA3, NCOR1, NDRG1, NDRG2, NELFE, NHERF1, NIFK, NME1, NOLC1, NONO, NPM1, NUCKS1, NUP133, NUP153, NUP98, PABIR1, PAICS, PAK1, PAK4, PARN, PATL1, PAX3, PDCD4, PDCD5, PDHA1, PDIA6, PDS5B, PEA15, PFKFB3, PHF14, PIAS1, PKM, PLCB3, PML, PPP1R2, PPP1R7, PPP2R5A, PRKAA1, PRKD1, PRKD2, PRKDC, PTPN12, PTPN2, RABEP1, RACGAP1, RANBP2, RB1, RBL1, RBL2, RECQL4, RIOK2, RNF20, RPLP2, RPS6, RPS6KB1, RPTOR, RRAS2, RRM2, RRN3, RSF1, SCML2, SF1, SF3B1, SIRT1, SLC4A4, SLC7A11, SMC3, SMCR8, SNX17, SQSTM1, SRPK1, SRRM2, SRSF1, SRSF9, SSB, STMN1, SUPT5H, SUZ12, SYMPK, TAGLN2, TAOK3, TERF2, TERF2IP, TFDP1, TICRR, TOP2A, TOP2B, TOR1AIP1, TP53BP1, TPPP, TRIM28, UIMC1, UNG, USP24, USP7, VCPIP1, VIM, WIZ, WNK1, WRN, XRCC4, YAP1, YBX1, ZC3HC1, ZNF768
